Gene lists read by software from the paper's tables and supplementary files (Rummagene). Names were converted to human gene symbols, whatever the organism studied; row order is not kept.

Genes (1221): CDC42EP3 KLF9 UGDH NOTUM H3C2 KYAT1 KYNU RNF150 HTRA3 RPL22L1 ARHGDIB PLCL2 MAOB CEP76 CCDC61 IGF2BP1 KRCC1 PIEZO2 TGM2 SLC2A3 ATAD2 EPS8L1 SYNE1 SCAF4 ACOT13 PARD3 ARHGAP27 ZFP36L1 ABHD17B VGLL3 EEPD1 SLC25A29 PMM1 ASS1 LAMB3 LANCL1 ST13 CENPX FGFR1 DIPK2A PROSER2 LYST CCNL2 TENT5B RTN2 CNPPD1 RETREG1 GDA ABL1 H2BC11 PRSS23 KDM5B TGIF1 EMP1 TRIM29 RBPMS RASL11A AMIGO2 FUNDC1 IL18 NDRG2 GPNMB FOXQ1 PRR5L SHQ1 RGMB CUEDC1 RAB11FIP3 CIAO2A ZNF579 LMF2 ABCA8 TRAPPC14 SYT7 TNFAIP8 ATOH8 RGCC KIFC2 SF3A2 ZBED3 TAF12 ACBD5 AHNAK2 PTGES HAGHL FOXP1 TGM1 PFKFB2 AFMID ARHGEF25 NUMBL TRIM2 PABPC1 ARAP3 HIBADH LTBR FBLN5 CSRNP2 IGSF10 BEX3 NDRG1 ZNF354B COMT ARID1A PROC TNFAIP2 ILRUN CAMSAP3 GSN GDF15 VKORC1L1 CREM CARM1 FGF2 ALPI MTCL1 SLC1A3 MCAT MNMIP1 GREB1L ARMCX2 IRS2 MSX2 WDR90 SMARCA4 ANKS6 NNMT EXTL3 MAPK11 GSK3B ACTC1 GSTO2 BCAR3 WHRN FAT1 NACC2 FAM76A DEPDC7 P3H2 PLEKHG4 HMBOX1 TMEM161A MYPOP ENOX1 LY6K PLAU COL4A3 TNRC18 PPARG HDGFL3 DMRTA1 DHTKD1 IREB2 FUCA1 NIPA1 RASIP1 PDGFRL TECPR1 PIP5KL1 GNAZ POLR3H MAMDC2 ISG15 AP1S3 EEF1A2 TRIM7 PHYH S100A10 CHL1 SLC39A6 ZDHHC13 LIMS2 CASP4 CBR3 HOXA7 RDM1 ECHDC2 IRS1 RNF157 MYLIP PXK MUC16 STAT5A SYNM SH3KBP1 SDC3 SLC39A10 H2AC8 NHERF1 CAPN15 ELK3 PEA15 ACSF2 VEGFC FGD6 EPB41L2 TFAP2A LAMA4 KLHL17 MYO15B SLC44A2 ALG12 PLEKHO1 GPATCH2 POLR1E SYNGR3 TMEM158 UBL3 MAPK4 KIF5B KCMF1 BTG1 P2RX6 KAZN GOLM1 FBXO2 TUBB6 NDUFB9 PSMA4 EPGN EPHX1 ZNF566 TFDP2 EIF5A2 S100A4 LMO4 SERPINB6 FBLIM1 IFIT1 TLX3 SLC41A3 MYH9 SPEN TFEB TAF4 AUTS2 FERMT2 CRISPLD2 ZNF114 GRAMD1B RUNX3 NRP1 MANEAL SLC12A6 CRYAB KLHL35 NDRG4 REPS1 NEK10 KIAA0319L KRT7 SLC27A2 HEG1 NOTCH3 NTN4 LRIG1 EML1 TRRAP PSMB1 SRD5A3 SLC22A4 MAOA SREBF2 TP53I11 DARS2 ZCCHC24 H1-2 RIMS4 PROS1 AGPAT3 CRMP1 DMKN SCIN ABCA3 GGA1 OLFM1 CA9 COL1A1 FAM241B PXDC1 STYK1 PANK3 SRM CACHD1 PPP2R2B ZNF703 COBL CDYL ABTB1 IL32 GALNT7 FN1 TGFB1I1 SRC C17orf58 TTYH3 SLC30A1 ADGRB2 RAD21 HIPK2 CD36 ZNF100 PXMP4 SCAMP5 EPHA2 CACNA2D3 CYP1B1 B4GALNT4 KIAA0040 PLPBP ALDH1A2 FCGRT ACTA2 SOCS3 KCTD12 TMEM255B ZNF385A SLC29A3 PITPNM3 LASP1 RAB18 GLUL ZNF397 LRRN2 NFIB KLHL13 VWA8 IL4R ZFP69B ATP6V1D ZMAT3 FERMT1 LRWD1 TSHZ1 C1orf216 TMPRSS3 ATP10D ZNF621 GPAT3 HPS5 WFS1 CGREF1 LXN CLIP1 PSMB9 FBLN1 PHF13 DPP7 PLEKHA5 GDPD5 TSC22D1 FBN1 EFHD2 PRPH ZBTB41 KTN1 CRABP2 PRPSAP2 MOSPD1 ACADS DNMT3B SETMAR NOP10 SZT2 TUFT1 PLA2G4A S100A2 SRGN LIMA1 MYLK3 PIM3 MRAS ETS2 RDH10 MIA2 BCS1L ICA1 FNDC3A DHRS4L2 GATA2 TMOD3 FZD7 WIZ GCHFR WNK2 CHP1 VEZF1 UBA7 INA EMP3 RAB38 PCSK1 TMC6 PTER PHACTR4 GRB10 STAM KRT80 SOX13 CCDC88C SH2B2 HOMER2 IFI44 SELENOW DSC2 POLI CD24 POMT1 TLN2 CROCC ZEB2 RBM47 TESC LRRC41 TMEM92 TNFAIP3 SCMH1 TCP11L1 ZBED4 TMEM37 DKK1 PTHLH RNLS LRRC8B SIPA1L3 IL11 ZNF213 E2F8 FXYD5 SORBS2 TNPO1 B3GALT6 OLR1 RAB8B POM121C FKBP7 GTF2I DNMBP BLVRB ABHD3 KRT15 SGPP1 MINDY3 FLRT2 RNASEH2C PLAC8 ITGB5 MAPK6 RGS2 HSPB8 PDK4 DEAF1 ETV4 SMOX SERPINB1 NEFH AKR1A1 CPT1C TECR MGRN1 GAS1 SESN3 MDK SLC24A1 CAPG NRBP2 GABARAPL1 NOG ATL1 PHF7 FUZ NEDD4 ID2 GCNT2 MDM2 HLA-A ADAMTSL4 NIBAN1 HOXC13 BMP6 C21orf58 TPD52L1 PRKCSH YBX2 NR4A2 SLC35E2B TSPAN9 PDGFRB OAS1 CCDC40 DZIP3 NPIPB4 IRX5 DCUN1D1 SP110 ARHGAP12 CCN5 KCNK15 MDN1 DVL1 NELL2 RHOV DTX3L LENG8 PLEKHF1 ZFP36 PELI2 EPHX2 SULT1A1 DNER JUNB GNAL MPP7 AIF1L TMEM182 VSIR CHST13 GPRC5A MED25 ZC3H7B CENPN RFTN1 ADGRG6 HACD1 NPNT CDPF1 GLI3 TENT5A VIT CC2D1A DOK4 DDX59 SOWAHC OAS3 TNS4 NHSL1 VWA5A FOXO6 CDA SPATS2L SPPL2A TNNC1 CARHSP1 NVL TROAP AKNA CENPQ WNT10B CPA4 BMPER PLCB4 SMIM22 PRTFDC1 PANX2 LPCAT1 NPR3 TAB1 CSPG4 PEX6 DENND2D UBE2L6 HSPB3 RINL MFSD12 MYPN PLAT MAN1A1 MRPL23 MBP TNNT1 ZNF148 GLIPR2 ACSL1 ARHGAP44 SRI LRRC1 ADGRE5 ATP2B4 FN3K LMO1 HS1BP3 FBXW9 CEMIP2 PRKACA FMNL2 FBXO41 GBP1 FARP1 EPAS1 MOB3A RPL28 N4BP2 PCSK6 COL4A4 ATF3 PLEKHB2 ZNF827 NUFIP2 DTWD2 ZFTA TMEM143 SLC25A27 ATP6V1E1 BRD1 THBS1 PHC2 PSMD11 IL7R MAP7D1 DOT1L PKD1 EHHADH LTBP4 TRAPPC6B IL15 NFIX ELOVL1 CRELD2 TINAGL1 SOX18 PLXNA2 HPSE COL25A1 FHL3 MIMS1 IFI16 FARSB POPDC3 TXNRD2 CYFIP2 ZNF333 TRIM65 TFPI2 NEO1 SS18 PARP10 ANGPTL4 PRSS36 PAX6 LUM PLS1 SCNN1A FA2H TCF4 ITPRIP CLU PICALM CBY1 SCARA3 CDYL2 WNT7B SMDT1 ALDH3A1 ZNF852 PITX1 TWIST2 PKDCC IFI27L2 TXNRD1 SHROOM3 DNAJC6 ACAP3 PPM1L PLEKHA6 ZSWIM3 NKD2 NOL9 RAB3A WDFY1 ATXN3 FARS2 MORF4L1 DSC3 FOXL2 KLF13 PTPN14 CDCA8 H2AC6 FBLN7 COL3A1 URB1 AQP3 S100A3 TUSC3 ADPRHL1 MORC4 CHST7 DGKD SH3YL1 SLCO3A1 ANKRD37 AKR1C2 PRRX1 TBXAS1 TMEM201 SLC19A2 PIK3CA PIEZO1 CASP9 EPPK1 IPO13 KCNIP3 PDE4B STK11IP LOX NCAPH2 BACH1 PEG10 ZDHHC8 FJX1 STC2 CLGN ATP5F1D TNFSF9 A4GALT YPEL5 TLR3 SCOC STAC2 SRPX2 SULF2 PPP1R3C PAPSS2 SNAP25 SNTA1 PDE4D TMEM117 PTMS LGALS3 IFI35 USP42 TUBB4A APH1B PDZD4 MEIS1 ONECUT2 PXYLP1 JPH1 C3orf52 TMOD1 DEGS1 LTBP3 BTBD3 SLFN5 TYRP1 MSX1 JUN HNMT TSHZ2 CAD FBXL16 PROSER3 CSRP2 CPM PLPPR2 ATG16L2 SERPINE2 RAB26 RAPGEF2 RNF111 RIT1 PLIN2 HMGA2 PCOLCE2 MFAP4 SRCIN1 CLIC3 CD83 HLA-E ARK2C CD70 REEP1 DAPK2 KIAA0930 STK32B ADGRE2 GCH1 ZMYND8 SLC25A16 TMTC2 OTX1 ENG ADAMTS10 FHIT SLC12A9 LRRCC1 MORN1 BCL7A TBC1D2 SRSF4 ATAD3B TAGLN ADD3 ARHGAP17 DFFB STING1 RIPK1 FURIN HES6 PLXNB1 KCNH5 FRMD6 CATSPER1 SKI NT5DC2 TOB2 SDC4 ZNF550 SIX1 DUSP7 ATOSB ZP3 ABRAXAS1 JPH3 NREP ATP8B3 MYC SH3RF1 B4GALNT1 BNIP2 SNED1 NFATC4 MCTP2 FCMR SLC25A4 TTYH2 TIMP3 PTGR1 GALNT2 RIBC2 RABL2B PLOD1 ITPK1 BMP2 GSDME PLEKHA7 SPRYD4 TUB MYBL1 ALG10B LAMC3 ZSCAN31 XPNPEP3 FGGY SLC16A3 PTPN2 SLC35F3 APBB1 DNM1 EFHD1 BCL2L1 KCTD1 FAM171A1 HOXD9 CAST DOCK4 PTGS1 PPM1H RHOBTB3 BCAS4 MAMLD1 NHSL3 TTLL12 PDE10A ANK3 UBE2J2 SYTL5 H2AC11 PTS MGLL PLCB2 TRABD2B PTGS2 ADAM12 JUP MAP2K6 MEOX1 TMBIM6 SWAP70 FOLR1 LGALS3BP TP53I3 TSPAN15 ID1 NMU BICDL1 MAP1LC3A GRK6 DDB2 TCF7 TIMP4 RNMT SRRM1 GNB1 MT1E TUSC1 SMOC1 CASP1 PLXDC2 MAPK15 A2M SNX25 MAP3K2 ICAM1 SULT1A2 CARMIL2 NAT14 CDKN1A ZBTB20 PLSCR4 TSC22D3 CNN3 CPVL ABCA2 NR2F1 ADA AMOTL2 RAC3 LACTB CBS ZNF488 ZNF628 CGA ARHGAP33 GTF2A2 ZNF503 ZDHHC23 NHERF2 CIC PLAAT3 GULP1 RAB30 MEF2C PDE2A OTULINL INPP5B NMB DUSP2 C1orf53 MMP17 RIOK3 PPP1R3F BDH1 PLEKHG2 PTPRJ SEMA3D BAK1 OPN1SW AGA USP2 PPP1R2 RNF207 ZNF232 MASTL STK17A CERK C5AR2 AP1M2 POM121 HEBP2 GXYLT1 CBARP MAP1A RAB42 PLAGL1 ZMIZ2 VIPR2 LDHD NUDT8 GFPT2 CA12 TRIM38 PRXL2C TWIST1 ARRB1 FAM3C HSPG2 PRXL2B MNT MAP3K8 SYDE1 FGF12 STK36 AHDC1 PRKAG2 PLSCR1 LRFN3 SPOCK1 MAPT SLC12A8 PLK2 ATAD1 RELL2 FBXO7 ASNS KDELR1 CREB3L2 MAPK8IP1 ST3GAL5 ZNF414 ERCC6 PGM2L1 SEH1L RPS6KC1 SECTM1 KAT8 BLTP3A GSTP1 GRIK2 MTERF1 PPFIA4 P2RY6 ARHGAP26 MLLT11 PARP9 MOSPD3 SIRAL2 WDTC1 MYO1E GRSF1 ZMYM1 CORO6 THRB FZD10 MIX23 ZNF121 P3H1 H2BC5 ATXN10 VEPH1 H1-0 VASH2 ECEL1 ECM1 PSD3 FER CXCR4 GATA3 E2F5 RILP NEDD9 KHDRBS3 GINS4 ATP9A MAGEA1 CFH RAPGEFL1 ZC3H12A SUSD5 ZNF440 PTK7 NLGN2 RAB23 ENPP7 IDNK PZP CAMKK1 TSPAN13 NOTCH1 CDKN2B HSPB1 OSR2 RCC1 LAMA5 ALCAM PLXNB2 TSC2 SRRM2 ZFP64 CPEB2 LYPD3 UCP2 SNN SLC22A3 GRAMD1A PRSS56 DOCK2 ARID3A MPP1 CAVIN1 COBLL1 TLE2 UCHL1 RAB11FIP1 FBXO30 NR4A1 SDK1 MBNL3 LAMA1 ANPEP H4C8 PTGFRN EPHB2 ZNF30 SEPSECS SMAD6 PHLDA3 MCOLN2 OAF S100P AGRN AFAP1 INSR RPS27L ATIC RERE PHLPP2 TMUB1 PKIG ANXA8L1 TRABD WWC2 PSCA HYI MBNL2 PALM TPRA1 TAOK3 PAK4 TMEM94 RNPEPL1 STAC SLC6A9 TUBGCP6 DCPH1 MEIS3 IFT57 MEX3A TMEM45A CITED4 MYL12B HUWE1 HES4 DUSP23 FGFR3 BACE2 PKN1 CENPH SC5D FBXO28 HMG20B CDH13 P4HA3 ZXDB RNF182 ZDHHC18 PDE7B SORBS3 FIBCD1 CAP2 PPP6R2 C1QTNF6 SLC1A1 PKIB CCDC124 DLX4 H2BC12 USP35 MED30 CREG1 TTC39A MCRIP1 NEK7 RFESD TMEM14C PALMD INTS11 CDR2 TENM3 SLITRK4 ALDH5A1 HECW2 SPHK1 SLC25A45 TGFBI ZNF239 TYW2 SKIL LDLRAD4 ALPP GAN CDKN2AIP ZNF696 PARP14 TNFRSF1B METRN KITLG PTK6 SPAG4 EPS8 ENDOD1 RTL6 UGP2 SH3PXD2B CLIP4 ROR2 CKMT1B ABHD4 PCDH7 SNX7 SIDT2 FTCDNL1 FGFBP1 SAT1 MLXIPL SLC7A2 SPTBN2 GRAMD2B BLVRA ARPC5 MYORG SAPCD2 MST1R SIPA1L1 SLC2A13 TLN1 KRT19 ASF1B LRRK1 SACK1G DLX2
Column: mmc1.xlsx-crATIC_WT_PP-gene
Caption: Supplementary Table 1: Genes

Genes (1552): NAV1 HYI CASP9 EPB41L2 MKLN1 SOWAHC CUEDC1 ZNF431 RERG HEG1 GCHFR GALNT7 NRBP1 PIKFYVE PRKCI PROCA1 LIMA1 MORF4L1 TP53I3 POLE4 NOP10 TMEM223 HTRA3 TFG ODF2L GREB1L PLXNA3 PSMB4 ECM1 TFEB ZFP36L1 ABHD17B PTGR1 DFFB MDM4 RELL2 STK11IP SRRM2 OSMR VSIG10L UBE3A SLITRK4 KALRN DAPK2 FN3K ATP6V1D ZFP64 ECHDC2 AHI1 VAMP8 TRIM69 ZSCAN31 MOSPD3 PLXNA2 PPP1R3F COX14 FA2H SMAD6 LTBP3 CAMTA2 NREP DDX60 MLLT11 NOL7 TTC3 PKDCC RASIP1 XPNPEP3 PIF1 MOB1A HECTD4 WFS1 TUBGCP6 IFT57 SETD6 SUSD5 PEA15 TNFAIP3 OLFM2 CPM PIEZO1 PEX39 DDX52 TMC6 URB1 COL25A1 CHST7 ADGRE5 MYLIP DNAJC6 CAPG MYLK3 CAP2 VEGFC CREG1 REEP1 DPP7 ENTPD1 SCOC MASTL FAIM GALNT2 SDSL RPL28 TXNRD1 TNFAIP8 MRPL13 EPAS1 DUSP2 IFTAP NEO1 IWS1 TNNT1 NAA16 ITPK1 SCCPDH PRR5L BCL2L1 MAMLD1 FBXO33 TDRP OAF TIMM8B DENND10 MYL12B ZNF680 PPM1L TMEM11 H3C10 BDH1 P4HA3 UGT8 MDK EIF5 ICAM1 SPINK6 SERPINB6 VEPH1 SMIM10 FURIN COL7A1 SDC3 EGFL7 SNX25 PRPH CMSS1 SMAP2 PTGS2 LARP6 ACTG1 ATP10D HSPB1 AIRIM UQCC2 CAST EP400 PLXDC2 ASF1B SLC25A29 POLR2A DNER PCSK6 RAC3 PPP1R15B RHOT2 GRAMD2B IGFN1 VPS8 GABARAPL1 CENPN PPARA MYPOP ERCC6 BMP2 ZNF138 FAM124A TRIM73 MAPK7 SORBS3 ANXA2 SET NCEH1 VSIG10 RBM47 ALDH3A1 HOXD9 SNX7 CACHD1 ACAP2 ATAD1 TICRR LIMS2 TSC2 ETAA1 PHYH PTPN14 CNPPD1 CARHSP1 KCNH5 BRD1 SCAF4 TSEN15 TAOK2 SH2B2 SLC25A42 PPARGC1B ANKRD18B GTPBP3 MYPN CTDSPL2 IRS2 SLC39A6 PRSS36 FARS2 MATCAP1 GPR161 ZNF692 REPS1 EOGT TBC1D15 DAP TNS1 LYPD6B SSBP2 ZNF83 LTBR AGRN ABHD3 SERPINE2 ZNF503 SF3A2 KIFC2 PTGS1 STAM TUSC1 CATSPER1 ARHGAP44 SYNE1 DMRTA1 UVSSA AHNAK2 CDC42EP3 FTCDNL1 MEIS3 SLC22A4 VIT NOTCH1 PFDN5 ARHGAP17 GOLM1 PSCA ILRUN IRX5 MGST3 DLX2 GDA ACAP3 EPHX1 RAB18 SLC1A3 FBN1 ZNF696 PROC PARP14 RPL22L1 ATXN10 MED20 RDH10 GAB2 MED30 KLHL13 KRT7 BCS1L LMO1 NUDCD1 S100A2 OTUD1 AP1M2 DEGS1 MBNL2 SLC16A6 TRIM29 OTULINL PIM2 FBXO8 GSK3B LRRCC1 IL1RAP TPRA1 TRIM38 VSIR KCNIP3 CD24 SLC22A3 L3MBTL2 RETREG1 ABL2 PDK4 FBXO42 ARRB1 RAD23A TNFSF9 STK36 NUMBL MT-ND6 SLFN5 FGF2 LAMA4 SMOX HECW2 PKIG KLF11 WNT7B ELK3 RBPMS MAN2B2 ZDHHC13 ESRP2 FBXO28 MFAP4 ADRA1B ZNF213 IQCC TAF4 MRPL23 SNTA1 ENDOD1 IFIT1 SCNN1A ABT1 PDE7B MAMDC2 PXK COL1A1 BMPER CDC14B HELQ TENT4B AGFG2 MAPK4 SNAPC5 CAVIN1 SCAMP5 RILP HDIP1 FAM227A SP140L BCOR CMTM3 TTYH3 ORAI1 EML2 GDPD5 ATP8B3 SNAP25 CBARP H2BC12 ID1 PLOD1 MIA2 DENND2B SPEN PLEKHG2 XYLB CCN5 SEC62 CPLANE2 WNK2 ZNF333 TGIF1 EMP1 FBLN5 HSPB8 NPIPB4 AFG2A LAMA5 AFAP1 GRAMD1A PANX2 TCEAL8 JUNB PANX1 AGPAT3 DARS2 CREB3L2 SMAD3 EFHD2 VIPR2 HMG20B CC2D1A SLC29A3 ARAP3 SLC35A5 NSMCE2 SACK1G ZNF615 MMP17 RAD21 NR4A2 PKIB PLPPR2 COMT SHLD1 GBP1 RPS6KA5 FKBP7 PLK3 OLR1 MBNL3 ANKRD13B TBC1D2 ATG14 RNLS MYO15B MCTP2 KIAA0040 MPC2 KHDRBS3 KRT80 TAOK3 TINAGL1 MUTYH H2BC5 DENND2D FGF12 ADGRG6 ARID5A ISG15 CLIP4 NFATC4 NOL9 NR4A1 HAX1 ARHGEF26 PTGES TMEM158 TTYH2 DUSP7 WDR62 FGD4 CLP1 CDKN1A MLXIP CACNA2D3 IFT172 BCL3 ZMYND8 ZMIZ2 EPS8 IL15 SPPL2A SLC39A10 MFSD12 PTMS OPN1SW LUM MPP7 TCF4 PPP1R3C MRTFA NRBP2 PCDH7 ZNF703 MDN1 PTGFRN PITX1 SLC3A2 SLC12A9 APH1B LRRN2 TMPRSS3 JUP ZDHHC18 DOT1L KANTR MLXIPL PTRHD1 PAPSS2 HSPA12A ANKRD37 COL4A4 DNM1 SESN3 DTWD2 SMIM22 ELOVL1 THBS1 ZEB2 RCE1 IDNK KYNU SLC4A11 IREB2 S100P ABCC4 COPRS CTDSPL TRIM7 SDCCAG8 MYSM1 CRABP2 TAF1A HSPG2 DNM3 INTS11 SLC12A6 TSC22D3 SCMH1 COBLL1 HLA-F PXYLP1 ST13 RAB11FIP3 CDPF1 SYNM PARD3 TNS2 TESC ZNF430 H2BC9 TGM1 CLIP1 CREM LTBP4 C1orf53 ZP3 PTS DNMBP ATOH8 AKNA CCDC32 FAAP100 RNF207 RCC1 CSRNP2 PHF7 CLPX NFIB TCF7L2 SLC44A2 C5AR2 HPS5 ADAMTS10 BNIP2 SLC26A6 SZT2 CPA4 SEMA6D ABCA8 GSN TGFB1I1 PLSCR4 LPCAT1 BLVRA SDK1 TAF12 POLR3H ANXA8L1 ZNF462 KAZN ZNF121 TAF8 MAP1A MEOX1 UTP25 NET1 SWAP70 N4BP2 RAB8B PIERCE2 SNAPC4 PSMB7 FOXO6 SETMAR LDLRAD4 KDM5B ACSF2 TMEM94 TBXAS1 WDFY1 PXDN CDC73 PAXBP1 CNST NCOA3 ADAM12 NIT2 TGM2 FAT4 NLGN2 SLC16A5 MYORG INSR ZCCHC24 SULT1A2 HMGCL CAD CDKN2AIP ZBTB20 PROSER2 EGLN3 SLC41A3 CDK7 CIC ANKRD13D HOXC13 STING1 PANK3 IKBKE EVC ORMDL2 MIMS1 GCLC SAPCD2 NAPG EXTL3 H1-0 BCORL1 SMTN PRSS56 CLIC3 OPTN ZNF827 RAB30 PITPNM3 JPH3 MDH1 PSMB9 VEZF1 FHIT NR1D2 ZNF573 CLU WDTC1 CFAP68 LXN EML1 KLF13 SEC16A TMEM45A PPP3CB NMU CA12 GTF2I PABIR3 H4C8 SHROOM3 PAX6 AVEN OSER1 ZXDB COL3A1 ATP5F1C TNNC1 DLX4 LATS2 LRRK1 CREB5 RGS2 NT5E S100A10 DYNC2H1 PDE2A DNMT3B FARSB FER PROS1 VEZT HECTD2 PLA2G4A TSHZ2 KCMF1 KCNK15 TLE2 AGA LRFN3 ELMO3 PHC1 FLRT2 OSGIN2 IL11 CITED4 PLCB2 S100A3 MIER2 TMEM182 CDK6 CNN2 PTEN UGDH GRIK2 ZMAT3 RNF150 SLC39A13 PIM1 CBR3 TRIM65 ARHGAP12 PRKCSH RABIF FOLR1 ZNF266 AIF1L CDKN2B E2F7 MNMIP1 OTX1 CASP4 ACBD6 SULT1A1 TLCD5 ARID3A CSRP2 CHST13 ATP1B1 SPIRE1 H3C2 SMC5 MARCHF9 ALDH1A2 FMN2 C1QTNF6 BMP6 KPNA1 DOCK3 WDR90 PSMA4 ABHD4 PRXL2B ZNF527 SRRM1 TMEM143 RAB31 CGA MORN1 HLA-A PROSER3 NBPF1 MTHFR RAPGEF2 CPVL PSMB1 SIRAL2 ZSWIM6 BTBD10 CD36 ATXN3 CCDC88B TSG101 TMEM201 PRXL2C NDRG4 TMBIM6 C1orf159 KLF4 GNB1 AKR1B1 CGREF1 HMGA2 PCOLCE2 MRPL47 PLCL2 ARRDC3 SLC2A13 TYW2 ZNF414 CENPQ YPEL5 TBC1D1 C18orf54 SEH1L ITGB5 CCDC159 PFKFB2 PHF13 RGCC CAPS2 PRKACA LANCL1 BAK1 CCDC18 NEMP2 PLEKHA7 HIBADH RPP40 MR1 IFI16 KMT5C GLS TXNIP GLUL POM121C SNX21 GCH1 HECW1 LAMA1 IGSF10 ATG101 PHACTR4 HES4 IRAK4 IL18 CCDC88C FBXO7 PKD1 RAB3IL1 DDX59 SLC25A4 CNTLN TNRC18 MCRIP1 PLEKHA6 SYNGR3 AMOTL2 FZD7 CTSH ZBTB48 RGMB SP110 BLVRB MROH6 SIDT2 SKI ODF2 SRI SULF2 ITPRIP HIPK2 FAM117B AKR1A1 SLC25A16 GDPD1 RAB11FIP1 SLC19A2 WARS2 DTX3L PSMA5 TMEM117 TGFB2 RAB26 ALX1 MANEAL CDA HORMAD1 UGP2 SMIM19 TRAPPC6B FXYD5 PLA2G6 YBX2 DCPH1 LOX RFTN1 RERE ZC3H7B TECPR1 MDC1 TBX3 PEX6 CD70 TXNRD2 SH3KBP1 FNDC3A MST1R MPP1 ASAP3 TRIM21 GK5 TFAP2A EPHB2 MAPK8IP1 PTK6 FCMR AFAP1L1 ZNF107 PEX1 ABHD10 SS18 NACC2 HUWE1 FBXO41 RIF1 ECI2 SOX13 CAPN15 CERK DPYD GAS1 P2RX6 LYPD3 IFI44 TRABD2B PRR14 NUCKS1 FBXO30 ACOT13 CCDC78 BEND3 OBSL1 ABCC1 CYP1B1 MSX1 EFL1 AKR1C2 SRSF7 UBL3 PPM1H PSD3 PICALM H1-2 ATP6V1E1 PZP CDC20 GRSF1 RABL3 A2M H2AC8 LAMB3 SYBU RNFT2 CPEB2 ATMIN FERMT2 USP42 PLEK2 POLI CDR2 NPR3 GPATCH2 FARP1 RNF182 LURAP1L MYH9 CPT1C EIF5A2 SH3BGR KMT2B NKD2 LGALS3 TLR3 SF1 INPP5E FERMT1 NOTCH3 MIX23 FRMD6 CHP1 TECR GDF15 GSDME MED25 SPECC1 ALDH5A1 IRS1 CBS METRNL ADAP2 CBY1 TGFBR3L SPTBN2 TFDP2 ID2 OSR2 CHKA RCN3 LPIN2 CDCA8 TSPAN13 CWF19L2 MEIS1 VAT1 H2AC6 CUX1 PIP5KL1 CEP41 SMARCA2 ASB9 SNN DOK3 GABRE ALPI TPD52L1 ITGB8 PIK3CA ABL1 PXDC1 CYFIP2 MAP2K6 C3orf52 PLAAT3 ZNF148 CFL2 WWC2 PTPRJ CMBL TUFT1 SNAP23 SPOCK1 ASS1 MINDY3 VAPA TLN1 SEMA3D POPDC3 NPR2 SMOC1 UBE2L6 TUBG2 ZBED4 RDM1 PPP1R10 ENTREP3 GLIPR2 UCP2 SC5D TNS4 ABTB1 DKK1 ABCE1 SMAD7 NEFH KDM3A DMKN ABCA2 ACTMAP RHOV PLCB4 TROAP TM4SF1 TWIST1 NFIC CAMKK1 SRD5A3 SAMD10 PRXL2A FGFR1 RPS27L EPHX2 EEPD1 GGA1 ZNF589 MGRN1 SERPINB1 ARMCX2 ROR2 GRB10 RIT1 ACTC1 SIX1 DOCK2 COL4A3 CIAO2A CDC123 LAMC3 FCGRT MAPK8IP3 SNAI2 SLX4 ZNF385A GRAMD1B AP5B1 PEG10 NR2F1 AUTS2 PINK1 TRIM2 PLEKHF1 HACD3 PARP9 ZNF101 BCL7A GCNT2 DHTKD1 RTL6 DEPDC7 SHISAL1 NNMT GAREM2 MAPRE1 MAPT SESN2 NDUFA12 PPARG ZNF611 NEK10 ARPC5 PLXNB1 NIPA1 PSMB5 EPS8L1 CTSL PLS3 ZSWIM3 NBEAL2 GFPT2 PRR12 PTPN23 NPIPB5 IGF2BP1 PDE4D ADGRB2 MNT TMEM14C NT5DC2 BEX3 SHPRH ACSL1 LENG8 FAM241B SLC35F3 TXLNA ADD3 TYRP1 PPP1R2 DVL1 RABL2B TFRC CRMP1 ALCAM IFT140 DZIP3 INPP5K BICDL1 SKIL NRP1 ZKSCAN1 GATAD1 CABYR CASP1 SRM NDUFB9 SH3RF1 RIMS4 TMOD1 ARAP2 IFI27L2 KCNG1 ZFP36 WNT10B GATB CRYAB AHDC1 RASSF1 MRAS FN1 E2F2 PTPN2 TRNP1 TFPI2 MEA1 OAS1 TOB2 ZNF341 ZFAND6 EPOP TNFRSF14 NPNT ZNF629 MAPK15 EP300 ANK3 KLHL24 FHL3 GINS4 NUSAP1 ABI1 SERHL2 BACH1 CCDC40 LACTB CD83 TMEM222 CEMIP2 TRAF2 FEZ2 SLC27A2 INA SAT1 ASNS ZBTB2 PXMP4 CA9 SNED1 ALG10B KLF9 ACBD5 ANKZF1 NRARP CDKN1C HLA-E PMM1 MSX2 STK26 RNMT PLIN2 DDIT4 SLC6A9 FASN YLPM1 GIGYF1 AP1S3 SPRYD4 CPT2 CEP76 NDUFB5 TENM3 ALPP DHRS4L2 RIBC2 DUSP1 ZMYM1 ATP13A2 FOXP1 SORBS2 TIMP3 MTARC1 CEP162 ACTA2 FAM3C PLK1 FOXK1 DLG5 FOSL2 H3C8 KIF18B WAC MAP3K8 DSC2 CACNB1 SRPX2 AGER TAF5 MOB3A TGFBI B4GALNT1 RAB42 PDE1A ADGRD2 RHOBTB3 STC2 TCP11L1 CTH P2RX4 SH3YL1 NMB CDH13 METRN PABPC1 ADAT2 CDC5L NTN4 P2RY6 CCDC61 IDH1 TMTC2 FIBCD1 S100A4 TMEM92 FGFR4 A4GALT PSMD14 TRRAP GSTO2 SLC25A27 ATIC CPSF1 TAB1 FUCA1 GSTP1 PLAT CSF1 IGSF8 CDYL SPATS2 PLEKHB2 MAPK6 TMEM255B SLC1A1 CNKSR3 GTPBP8 CCNL2 ADA GTF2A2 TWIST2 STAT5B MYADM ATF3 SOX18 TUB MTLN NMT2 YME1L1 FBXO32 PABPC1L MBP SOCS3 NAT1 FBXO2 IFI35 HOMER2 BACE2 PDGFRL EEF1A2 SDC4 PLEKHA5 GAREM1 MAP1LC3A RTN2 ATF6 NDRG2 MRPS14 CLASRP GNAL ATP5F1D H2BC11 PDE4B P3H2 PSMD7 MAN1A1 COPZ2 SMG9 ACOT2 IL7R KCTD1 PSORS1C1 KITLG MEGF6 TNPO2 HPSE SPATS2L STAC SYT7 LMO4 RIOK3 CHRNA9 RPS6KC1 FZD10 HAGHL PDCL UBE2J2 SYTL5 PTK7 PDGFRB KEAP1 MCC APBB2 ATG13 EPPK1 ZNF224 ZNF621 NDE1 ATP9A ZNF142 FUNDC1 PDE10A HACD1 PSMD11 NELFA PLS1 C21orf58 TMEM128 NHSL3 MEX3A LASP1 MTCL1 ZDHHC8 GATD1 TNPO1 STK17A MYO1E LRRC8B SQSTM1 NHSL1 PLXNB2 POM121 STK32B RNF181 PLAGL1 FJX1 GOLGA8A C12orf57 LMF2 IFIT5 HBP1 ENY2 TMC7 PTHLH STRADB MTERF1 NEIL1 MORC4 FBLN1 SLC16A3 THRB UCHL1 CSPG4 CCNF NEK7 RUNX3 SRSF4 NEXN LRRC45 CIBAR1 PLK2 RNPEPL1 NVL ZNF550 GULP1 CRISPLD2 SRGN TENT5A GPNMB FBLIM1 RNASEH2C ADRA2C ZNF114 BCAR3 PRDM1 NIBAN1 ZNF566 SYNJ1 PALM B4GALNT4 DUSP23 REEP4 SGPP1 GLI3 PLEKHO1 NEDD4 KDM7A LY6K CARMIL2 OLFM1 LYST NPRL3 WNT9A ZDHHC23 SLC12A8 PHLPP2 SETD1B NPHP1 TSHZ1 VGLL3 RASAL2 HNMT ZNF397 SLC35E2B TLE6 PIEZO2 VWA5A TSPAN15 CERS1 TUSC3 GLIS2 ARK2C NUFIP2 CRELD2 TNFAIP2 IPO13 SLC2A3 PPRC1 MAPK11 FBXW9 CSPP1 APBB1 KLHL17 PLAC8 ARHGAP27 SLC7A2 PTPRF HES6 PRSS23 RAB3A STAT5A PPARGC1A ZNF302 CARM1 EFHD1 SLC30A1 TIMP4 ARHGEF25 IL32 BPTF CYBRD1 CNN3 OTUD3 CLSTN1 MOSPD1 PPP6R2 DUSP3 AGL TMOD3 TMEM102 PLEKHG4 ZNF761 IRF7 SCIN RBM38 SH3PXD2B FUZ MBLAC2 ATAD3B COBL SPHK1 PLAU TST KDM6B TSPAN9 PRKAG2 CFH FBXL16 FBXO22 SUGP2 MYBL1 NHERF2 ZFHX3 RBM17 ATG16L2 AGAP5 STAC2 DSC3 ZBED3 MRPS22 ASPRV1 NOTUM ADI1 ADSS1 ENOX1 ABCA3 ATP2B4 ACADS MGLL TSC22D1 POLM PRTFDC1 HTATIP2 AIP UBR4 RIN2 MAOA CDYL2 CROCC ARID1A NOTCH2 PSMC1 ENO4 MAP3K2 NFIX AVPI1 P3H1 CYP2R1 SRCIN1
Column: mmc1.xlsx-crATIC_WT_MM-gene
Caption: Supplementary Table 1: Genes

Paper: PMC7479443
